Paper: PMC5895723
Source: Rummagene, which extracts columns of genes from supplementary tables. Genes are given as human symbols even where the study used another organism, and not in the table's order.

Column: fcimb-08-00107.nxml--Sample_ID
Caption: re-tested first by real-time PCR. Using a combination of multiplex and singleplex real-time PCRs, **4**  Samples with discordant results by the BP-MS method and the confirmatory testsS1S2S3S4S5S6S7S8S9S10S11S12S13S14S15S16S17S18S19S20S21S22S23S24S25S26S27S28S29S30S31
Genes (19): FAU, HTR1E, PSMD1, RPS13, RPS15, RPS16, RPS17, RPS18, RPS19, RPS20, RPS21, RPS23, RPS24, RPS25, RPS26, RPS27, RPS28, RPS29, RPS5
